Paper: PMC8660849 (part 1 of 2)
Gene lists read by software from the paper's tables and supplementary files (Rummagene). Names were converted to human gene symbols, whatever the organism studied; row order is not kept.

Column: 41598_2021_3027_MOESM13_ESM.xlsx-Up_common-Supplementary_Table_2_Differentially_expressed_genes_in_STAD_subtypes
Caption: are shown in Fig. 3a and the lists of genes are in Supplementary Table **S2**  Supplementary Table S2
Genes (829): ABCE1 ACAN ACBD7 ACTBL2 ADAM12 ADAM22 ADAM8 ADAMTS12 ADAMTS14 ADAMTS18 ADAMTS2 ADAMTS7 ADAT1 ADAT2 ADCY3 ADGRE2 AGBL2 AGRN AHR AKAP5 ALG11 ALPG ALPP AMH ANAPC1 ANGPT2 ANKRD1 ANKRD13B ANLN ANOS1 ANP32E AP3M2 APLN APOBEC3B APOC1 APOE APOL4 ARHGAP11A ARHGAP11B ARHGAP39 ARHGAP8 ARHGEF38 ARL9 ARSL ASPM ATAD2 ATAD3A ATAD3B ATAD5 ATP11A ATP13A3 ATP2A1 ATP6V0D2 ATR AUNIP AURKA BAAT BAMBI BBC3 BGN BICD1 BIRC7 BLM BMP1 BMP8A BORA BRCA1 BRCA2 BRIP1 BTBD16 BUB1 BUB1B C18orf54 C1QTNF6 C2 C2CD4A C4A C4BPA C5orf34 C5orf46 C5orf58 C6orf15 CACNA1D CAD CASK CASP2 CATSPERB CATSPERQ CBFB CBX2 CCDC14 CCDC150 CCDC18 CCDC198 CCDC34 CCDC77 CCDC78 CCL18 CCL3 CCL3L1 CCL7 CCNF CCNJ CCR8 CD276 CD300LF CD80 CD84 CDC25B CDC7 CDCA2 CDCA5 CDCA7 CDCA8 CDH11 CDH24 CDH3 CDK1 CDK6 CDKN3 CELSR3 CEMIP CEMIP2 CENPE CENPF CENPI CENPK CENPO CENPP CENPU CEP135 CEP152 CEP170 CEP55 CEP72 CFAP43 CFAP44 CFAP47 CGAS CGB5 CHD7 CHEK1 CHI3L1 CHIT1 CHML CHRNA1 CHRNA5 CHST1 CHST4 CHSY3 CHTF18 CILP2 CIP2A CIT CKAP2 CKAP2L CLCN5 CLDN1 CLDN14 CLDN16 CLDN2 CLEC5A CLSPN CMTM1 COL10A1 COL11A1 COL1A1 COL1A2 COL22A1 COL3A1 COL4A1 COL5A1 COL5A2 COL5A3 COL8A1 COLGALT1 COMP CORIN CPNE7 CPXM1 CREG2 CSAG1 CSAG2 CSAG3 CSF2 CSPP1 CST1 CST2 CST4 CTHRC1 CTRL CTSB CXCL1 CXCL10 CXCL11 CXCL16 CXCL8 CXCL9 CXorf38 CXorf65 CYP27B1 DBF4 DCAF13 DCBLD1 DCLK3 DCP2 DCSTAMP DDIAS DDX11 DDX21 DEPDC1 DEPDC1B DHX37 DIAPH3 DKC1 DLEU7 DLGAP5 DLL4 DMBX1 DNA2 DNAAF3 DNAH2 DNAH5 DNAJC2 DNAJC5B DNASE1L2 DNASE2B DNMT1 DNMT3B DOC2A DPF1 DPY19L1 DRAM1 DSCC1 DTL DTX3L E2F1 E2F3 E2F7 ECT2 EEIG2 EGFL6 ELFN2 ELOVL3 EME1 EMILIN2 EML4 ENC1 EPHB2 EPHB4 EPYC ERCC6L ERI1 ERMN ESF1 ESM1 ETV4 EVA1A EXO1 EXOC3L1 EZH2 F2R F2RL2 FAM111A FAM111B FAM186A FAM81A FAM91A1 FANCA FANCB FANCD2 FANCI FAP FAT1 FBXO43 FCER1G FCGR1A FCGR2A FCGR3A FCHO1 FERMT1 FGFR4 FHOD1 FIRRM FMNL2 FMO1 FNDC1 FNDC3B FOXD2 FOXD4 FOXD4L1 FOXH1 FOXM1 FOXP3 FOXS1 FPR3 FRMD5 FXYD5 GABRD GABRP GAD1 GAGE2D GAL3ST2 GBP5 GCM1 GDF15 GDPD5 GEN1 GINS1 GINS4 GJB4 GORAB GPATCH4 GPC2 GPR84 GPR85 GPRC5A GRM2 GRM8 GTPBP4 GTSE1 GXYLT1 HAGHL HAMP HAPLN3 HASPIN HAUS6 HAVCR1 HAVCR2 HEATR1 HELB HELLS HELZ2 HJURP HK3 HMGA2 HMGB3 HMMR HOXB9 HOXC10 HOXC11 HOXC13 HOXC6 HOXC8 HOXC9 HPDL HS3ST2 HSD3B7 HSP90AA1 HSPD1 HSPH1 HTR1F HTR2C HTRA4 IBSP ICAM1 IDO1 IER5L IFI30 IFI44 IFI44L IFI6 IFITM1 IFITM3 IFT56 IGF2BP2 IGF2BP3 IGFL2 IGSF6 IKBIP IL11 IL13RA2 IL17RB IL18BP IL23A IL24 IL2RA IL37 IL4I1 ILDR1 IMPG1 INHBA IQGAP3 ITGA11 ITGA2 ITGAD ITGAX JRKL KCNAB3 KCNJ14 KIAA1549 KIF11 KIF14 KIF15 KIF18A KIF18B KIF20A KIF20B KIF21B KIF23 KIF24 KIF26B KIF2C KIF4A KIF4B KLRC2 KNL1 KNOP1 KNTC1 KPNA2 KRTAP5-1 LAMC2 LAMP3 LBP LBX2 LEMD1 LGR5 LHX2 LIF LILRA6 LILRB3 LILRB4 LIMK1 LINGO1 LIPG LMNB1 LOX LOXL2 LRFN4 LRGUK LRP8 LRRC15 LY6E MAD2L1 MAGEA12 MAGEA3 MAGEA6 MARCKSL1 MAT1A MATN3 MC1R MCM10 MCM2 MCM4 MCM8 MDFI MDM2 MELK MELTF MEST MET MEX3A MFAP2 MFHAS1 MFSD12 MFSD2B MICB MIS18BP1 MKI67 MLEC MMP1 MMP10 MMP11 MMP13 MMP14 MMP3 MMP7 MMP8 MMP9 MMS22L MND1 MORC4 MS4A14 MSH2 MSH5 MSLN MSR1 MTBP MTFR2 MTHFD1L MTHFD2 MUC16 MUCL1 MXRA5 MYB MYBL2 MYO1B MYO7A NAT10 NCAPD2 NCAPD3 NCAPG NCAPG2 NCAPH NCEH1 NCR3LG1 NDC1 NDC80 NEB NEIL3 NEK2 NEK5 NFE2L3 NHS NLRC5 NOC3L NOP2 NOP58 NOX1 NOX4 NOXO1 NPL NPSR1 NUDCD1 NUF2 NUP107 NUP155 NUP62CL NUSAP1 NXF3 OAS2 OAS3 OBI1 OGT OLFML2B OLR1 ORC1 ORC6 OSBPL10 OSBPL3 OSCAR OSM OSMR OTX1 P2RY6 P3H1 P4HA1 P4HA3 PABIR2 PABPC1L PACC1 PAEP PAQR4 PARP14 PARP9 PARPBP PASK PBK PBX4 PDCD11 PDE7A PDGFRB PFAS PGF PGGHG PGM2L1 PHF14 PIF1 PIGW PIK3AP1 PILRA PILRB PIMREG PIWIL1 PIWIL4 PKD2L1 PKDCC PKHD1 PKMYT1 PLA2G15 PLA2G7 PLAU PLEKHG4 PLK1 PLK4 PLOD3 PLPPR4 PLXNA1 PLXNA3 PMCH PMEPA1 PMFBP1 PODXL POGLUT2 POLD1 POLD3 POLE2 POLQ POLR1A POLR1B POMK POP1 PPAT PPEF1 PPM1H PPM1N PRAG1 PRC1 PRDM12 PRIM2 PRKCG PRKDC PROSER1 PRR11 PRR5-ARHGAP8 PRR5L PRR7 PTK7 PTPRJ PTPRO PUS7 QSOX2 QTGAL QTRT2 RAD51 RAD51AP1 RAD54B RAD54L RBL1 RBM12B RBM28 RCC2 RCN1 RECQL4 RELT RFC3 RFWD3 RFX8 RHBDF2 RHEBL1 RHPN1 RIF1 RIPK2 RNASE2 RNF207 RNF213 RNFT2 RPGRIP1L RPL36A RRP12 RTEL1 RTN4RL2 RUMY1 RUMY2 RUMY4 RUNX1 SAA2 SALL4 SAMD12 SAMD3 SDS SEMA5B SEPTIN11 SERPINE1 SERPINH1 SFRP4 SGO1 SGO2 SH2B3 SH2D2A SH3KBP1 SHCBP1 SIGLEC7 SIGLEC9 SINHCAF SIRPB1 SIX1 SIX4 SKA1 SKA3 SLAMF8 SLC11A1 SLC12A7 SLC12A8 SLC17A9 SLC30A7 SLC35E4 SLC38A6 SLC38A7 SLC39A10 SLC43A3 SLC4A5 SLC52A2 SLC5A6 SLC6A14 SLC6A6 SLC7A6 SLC9A5 SLCO1B1 SLCO1B3 SLCO1B3-SLCO1B7 SLFN11 SMS SMTNL1 SNX10 SOX4 SOX9 SP8 SPAG5 SPARC SPATA32 SPDL1 SPDYE3 SPOCD1 SPP1 SPRY4 SSX1 STAC3 STAMBPL1 STAT1 STEAP1 STEAP2 STIL STK31 STRA6 STRIP2 SULF1 SYNDIG1 TACC3 TARBP1 TBC1D31 TBX15 TCOF1 TDRD6 TEAD4 TEDC2 TERT TESMIN TFEC TGIF1 TGIF2 TGS1 THBS2 THOC2 THY1 TIGD1 TIMELESS TIMP1 TLR2 TMC7 TMEM132A TMEM26 TMEM52B TMPRSS5 TMTC4 TNFAIP2 TNFRSF10B TNFRSF9 TNFSF11 TNFSF4 TNFSF9 TNIP3 TNNI3 TONSL TOP2A TOPBP1 TP53I11 TPX2 TREM2 TRIB2 TRIB3 TRIM59 TRIP13 TROAP TRPM2 TSPEAR TTK TTYH3 TYMP TYMS UAP1L1 UBASH3B UBD UBE2C UBE2T UBFD1 UCN UHRF1 URB2 UTP20 UTP25 UTS2 VAV2 VCAN VMO1 VRTN WDHD1 WDR4 WDR62 WDR90 WNT2 WNT8B WRN XAF1 XIRP1 XRCC2 YJEFN3 ZFP69B ZGRF1 ZMYND15 ZNF107 ZNF121 ZNF195 ZNF224 ZNF239 ZNF267 ZNF28 ZNF280C ZNF281 ZNF367 ZNF443 ZNF468 ZNF469 ZNF485 ZNF525 ZNF600 ZNF618 ZNF695 ZNF697 ZNF700 ZNF738 ZNF761 ZNF765 ZNF789 ZNF792 ZNF799 ZNF816 ZRANB3 ZWILCH

Column: 41598_2021_3027_MOESM13_ESM.xlsx-Down_common-Supplementary_Table_2_Differentially_expressed_genes_in_STAD_subtypes
Caption: are shown in Fig. 3a and the lists of genes are in Supplementary Table **S2**  Supplementary Table S2
Genes (1429): A2ML1 AAMDC ABAT ABCA4 ABCG2 ABCG4 ABCG5 ABCG8 ABHD14A ABHD4 ABHD5 ABHD6 ABHD8 ABI3BP ABLIM1 ABTB3 ACAA1 ACACB ACAD11 ACADL ACADM ACADS ACADSB ACADVL ACAT1 ACBD4 ACE ACE2 ACER1 ACER2 ACKR3 ACO1 ACO2 ACOT11 ACOX1 ACOX2 ACOX3 ACSF2 ACSS2 ACTR1B ACY1 ACY3 ADA ADAMTS1 ADAMTSL1 ADARB2 ADGRG4 ADH7 ADHFE1 ADI1 ADIRF ADRA1D ADRB2 ADTRP AHNAK AIF1L AK5 AKAP19 AKR1B10 AKR1C1 AKR1C2 AKR1C3 AKR7A2 AKR7A3 ALAD ALDH2 ALDH3A1 ALDH3A2 ALDH3B2 ALDH6A1 ALDH9A1 ALDOB ALDOC ALKAL2 ALKBH7 ALOX12 ALOX15B ALPI AMN AMPD1 AMT AMTN ANAPC16 ANG ANGPT1 ANGPTL6 ANK3 ANKRD35 ANKRD40CL ANKRD53 ANKRD9 ANO10 ANO7 ANPEP ANXA1 ANXA8L1 APOA1 APOA4 APOB APOBEC1 APOBEC2 APOC3 AQP10 AQP11 AQP3 AQP4 AQP7 ARC ARG2 ARHGAP10 ARHGEF37 ARHGEF4 ARK2N ARL3 ARL4D ARL6IP4 ARLN ARRB1 ARRDC4 ARSA ASAH2 ASB16 ASCC2 ASPA ASPG ASTN2 ATF3 ATF4 ATG4D ATG9B ATL2 ATOSA ATOSB ATP12A ATP1B2 ATP2B2 ATP4A ATP4B ATP5MC2 ATP5PF ATP5PO ATP6V0D1 ATP6V1G2 ATPAF1 AVPI1 B3GALT4 B3GAT1 B3GNT8 BAALC BAD BAG3 BAIAP2 BARX2 BBOX1 BCAR3 BCAS1 BCKDHA BCL2L2 BCO1 BCO2 BDH2 BDKRB1 BEST4 BEX4 BGLAP BHLHA15 BLOC1S1 BLVRB BMP6 BNIP3 BNIPL BPHL BPIFB2 BRK1 BST1 BTC BTD BTG2 BTNL3 BTNL8 C11orf52 C11orf86 C12orf57 C15orf62 C16orf89 C17orf78 C1QL1 C1orf115 C1orf116 C1orf21 C1orf210 C22orf39 C2CD2L C3orf18 C6orf132 C8G CA1 CA11 CA14 CA2 CA7 CAB39L CABCOCO1 CABP7 CACFD1 CACNB2 CADM2 CADM3 CADM4 CALCOCO1 CALM1 CAMK2A CAMK2G CAPN13 CAPN14 CAPN9 CAPNS2 CAST CASTOR1 CASZ1 CAT CBR1 CBR3 CBX7 CBY1 CCDC107 CCDC110 CCDC120 CCDC13 CCDC146 CCDC159 CCDC69 CCDC85C CCKBR CCN5 CCNDBP1 CCNG2 CCR10 CD36 CDA CDC42EP2 CDH8 CDHR2 CDHR3 CDHR5 CDIP1 CDK20 CDKN1A CDKN2B CEACAM18 CEACAM20 CEBPD CEND1 CERS3 CES2 CFAP20DC CFD CGNL1 CHAD CHADL CHKB CHMP1B CHMP2A CHMP6 CHODL CHP2 CHRM4 CIDEB CIDEC CIMAP1C CIMAP2 CIMIP2B CITED2 CKB CKM CKMT2 CLCA1 CLCA4 CLDN15 CLDND1 CLEC3B CLIC3 CLPS CLTB CLUL1 CMC4 CMTM5 CNFN CNGA1 CNTFR CNTN3 CNTNAP3 COL21A1 COL4A5 COL4A6 COMMD1 CORO6 COX5B COX6A1 COX6B1 COX7A1 COX7B COX8A COXFA4 COXFA4L2 CPA2 CPA4 CPB1 CPEB2 CPEB3 CPEB4 CPNE5 CPTP CRABP2 CRADD CRAT CRCT1 CREB3L3 CRELD1 CRHBP CROT CRY2 CRYAB CRYBG2 CRYL1 CSRNP1 CSTA CSTB CTNNBIP1 CTRC CTTNBP2 CWH43 CXCL14 CXCR2 CYB5A CYB5R1 CYBRD1 CYP11A1 CYP1A1 CYP27A1 CYP2C18 CYP2C19 CYP2C9 CYP2D6 CYP2J2 CYP3A4 CYP4B1 CYP4F12 CYP4F2 CYP4F22 CYSRT1 CYSTM1 DAB1 DBNL DBP DCAF11 DCTN2 DCTN3 DEFA5 DEFA6 DENND2C DERL3 DGAT1 DGKA DGKB DGKD DGKG DGLUCY DHCR24 DHDH DHRS1 DHRS11 DHRS7 DISP1 DLK2 DMAC1 DMRTA1 DNAJB9 DNAJC18 DNAJC28 DNAJC4 DNASE1 DNASE1L3 DOCK3 DOCK9 DOP1B DPP4 DPP6 DPT DSC2 DSC3 DSG1 DSG3 DSP DSTN DUOX1 DUOXA1 DUSP1 DUSP5 EAF2 ECHDC2 ECM1 ECRG4 ECSIT EDN2 EDN3 EEIG1 EFS EGR1 EHD3 EIF3K EIF4E3 ELL2 ELOVL4 EMILIN3 EML5 EMP1 EMP2 ENDOU ENHO ENPEP ENPP3 ENPP6 ENPP7 ENTPD3 ENTPD5 EPB41L3 EPHA6 EPHX1 EPHX2 EPHX3 EPM2A EPN3 EPS8L1 EPS8L2 ERICH4 ERO1B ERRFI1 ESRRG ETFDH ETNK2 ETNPPL ETV2 ETV3 EVPL EVPLL EXOC6B F11 FA2H FABP1 FABP2 FABP5 FADS6 FAHD2A FAHD2B FAM107A FAM110C FAM117A FAM131A FAM13A FAM161B FAM174A FAM219B FAM227B FAM229B FAM25A FAM3B FAM3D FAT2 FAT3 FBP1 FBP2 FBXL15 FBXO27 FBXO3 FBXO8 FBXO9 FBXW5 FETUB FGFBP1 FGFBP2 FGL2 FICD FIS1 FKBP11 FKBP1B FKBP5 FKBP8 FLG FLRT1 FLVCR2 FMO4 FMO5 FNDC4 FNDC5 FOS FOSB FOSL2 FOXF2 FOXI2 FOXN1 FRAT1 FRMD1 FRMD4B FUNDC2 FXYD1 FXYD6 G6PC1 GABARAP GABARAPL1 GADD45B GADD45G GALE GALT GAST GBA3 GBP6 GCNT2 GCNT4 GCOM1 GDF7 GDPD2 GDPD3 GFOD1 GFRA2 GFRA3 GGN GGT6 GHRL GID4 GIP GJB2 GJB6 GK GKN1 GKN2 GLCCI1 GLOD5 GLRX GLTP GLUL GMPPB GNA11 GNA15 GNG12 GNG3 GNG7 GNMT GNRHR GPD1 GPD1L GPER1 GPM6A GPM6B GPR108 GPR15 GPR155 GPR157 GPRC5D GPT GPX3 GRHL1 GRHL3 GRIA4 GRIK1 GRIK2 GRP GRPEL2 GSDMC GSN GSTA1 GSTA2 GSTA4 GSTM2 GSTM3 GSTM5 GUCA2A GUCA2B GUCD1 GYS2 H2AJ HACL1 HACL2 HADH HADHA HADHB HAGH HAPLN4 HBA2 HBB HCAR2 HDAC5 HEBP1 HERPUD1 HHLA2 HIF3A HIGD1A HK1 HLF HMGCL HMGCLL1 HOMEZ HOPX HOXA4 HPCAL4 HPGD HPSE2 HRCT1 HRH2 HSD17B2 HSD17B8 HSPA2 HSPB8 HTR1B HTR4 HYI ID1 ID3 ID4 IDNK IFI27L2 IFTAP IGFBP6 IGSF11 IGSF3 IKZF2 IL11RA IL17D IL17RC IL1RN IL20RB IL36RN IMPA2 INA INKA1 INO80C INPP5A INPP5J IP6K3 IRF4 ISG20 ITPKA IZUMO4 JCHAIN JDP2 JMJD7-PLA2G4B JOSD2 JSRP1 JUN JUNB JUND KANK1 KAT2B KAZN KCNA5 KCNE2 KCNIP2 KCNJ13 KCNJ16 KCNK7 KCNMB2 KCNN2 KCTD11 KDM8 KHK KIF1C KLC4 KLF10 KLF15 KLF2 KLF4 KLF8 KLF9 KLHDC2 KLHDC8A KLHDC8B KLHL15 KLK11 KLK12 KLK13 KLRB1 KPRP KRCC1 KRT1 KRT15 KRT2 KRT20 KRT4 KRT6B KRT78 KRTAP3-2 KY LAMB4 LANCL3 LCT LDHD LEAP2 LGALS7 LGALS9B LGALS9C LGALSL LGI3 LGI4 LHPP LIN7B LIPF LMO3 LMOD3 LNX1 LPAR3 LRAT LRP10 LRRC10B LRRC19 LRRC3 LRRC4 LRRC66 LRRC75A LSS LTB4R LTB4R2 LTF LVRN LY6G6C LY6H LYNX1 LYPD3 LYRM9 LYVE1 MAB21L1 MAB21L3 MAB21L4 MAF MAFF MAGI3 MAL MALL MAMDC2 MAOA MAOB MAP2K2 MAP3K20 MAP3K9 MAPK3 MAPKBP1 MAST4 MBOAT4 MCEE ME1 MED11 MEF2B MEGF9 MEI1 MEP1A MEP1B MFN2 MFSD2A MGAM MGLL MGST3 MICALL1 MICOS13 MIEF2 MIGA2 MINDY1 MKNK2 MLIP MLLT11 MLYCD MME MOAP1 MOCS2 MOGAT2 MON1A MPC1 MPI MPL MPP1 MPP7 MPZ MPZL3 MRO MROH8 MRPL33 MRPL34 MRPL54 MS4A10 MS4A8 MSANTD1 MSMO1 MSRA MST1 MT1A MT1F MT1G MT1X MTARC2 MTFR1L MTLN MTTP MTURN MTUS2 MUC15 MUC21 MVK MXD1 MXI1 MYL6 MYO15B MYO1A MYOC MYOM2 MYOT MYOZ1 N4BP3 NAAA NAALADL1 NAGS NAP1L5 NAT8 NCAM1 NCCRP1 NCKAP5 NCOA4 NDEL1 NDRG1 NDRG2 NDRG4 NDUFA1 NDUFA11 NDUFA13 NDUFA2 NDUFB10 NDUFB7 NDUFB8 NDUFS4 NDUFS7 NDUFV3 NEFL NEFM NEU4 NFE2L2 NFIL3 NGEF NHERF1 NHERF4 NIBAN2 NIPAL1 NIPAL2 NIPAL4 NKAPL NKIRAS1 NKX6-1 NKX6-2 NLRP6 NLRX1 NME4 NME5 NMRK1 NOD2 NOP53 NOS1 NPAS1 NPAS4 NPC1L1 NR0B2 NR1I3 NR3C2 NR4A1 NR4A3 NRG2 NRG4 NRXN1 NSG1 NUCB2 NUDT16 NUDT22 NUDT7 OAT OCEL1 OGDH OPCML OSBPL1A OSCP1 OSGIN1 OST4 OTOP3 OTUD1 P2RX2 P2RY1 P2RY14 P2RY2 PADI1 PAIP2B PAOX PAQR7 PARD6G PAX9 PBLD PBXIP1 PC PCK1 PCK2 PCOLCE2 PCSK2 PDCD4 PDE4C PDE6A PDILT PDK2 PDK4 PDLIM2 PDXP PDZD2 PDZD7 PDZRN4 PEBP1 PEBP4 PECR PEPD PER1 PER3 PERP PEX11G PEX19 PFDN5 PGA4 PGAM4 PGC PGD PGLYRP3 PGM1 PGRMC2 PHF1 PHGR1 PHLDB3 PHLPP2 PHYH PHYHD1 PI16 PIM1 PIN1 PINK1 PITPNM3 PITX1 PKP1 PLA2G12B PLA2G4D PLAAT2 PLAC9 PLCD1 PLCD4 PLCL1 PLCXD1 PLD1 PLEKHH3 PLEKHJ1 PLEKHM1 PLEKHN1 PLIN2 PLIN3 PLIN5 PLN PLP1 PM20D1 PMM1 PMP2 PMVK PNOC POLR2J3 PPL PPM1A PPM1L PPP1CB PPP1R13L PPP1R14D PPP1R15A PPP1R1A PPP1R3C PPP1R3G PPP2R2C PRADC1 PRAP1 PRDM1 PRDM8 PRDX5 PRIMA1 PRKG2 PRKN PRR4 PRRT4 PRSS27 PRXL2A PSAPL1 PSCA PSD PTCHD1 PTF1A PTGDR2 PTGER4 PTGR1 PTGS1 PTK6 PTN PTPN13 PXMP2 PYGM RAB17 RAB1B RAB27A RAB30 RAB37 RAB38 RAB40A RAB5B RABAC1 RABGGTA RAET1E RAET1G RAET1L RANBP3L RANBP9 RAP1A RBKS RBM20 RBP2 RBP7 RCAN2 RDH12 RDH5 REEP6 REP15 RERG RETSAT RFX2 RGS2 RGS5 RGS9BP RHOB RHOC RHOV RILP RING1 RIOK3 RIPK4 RMND5B RNASE1 RNASE4 RNASE7 RND2 RND3 RNF11 RNF122 RNF141 RNF167 RNF186 RNF222 ROGDI RORA RORC RPL36AL RPL41 RPLP1 RPRM RPS25 RPS26 RPS6KA5 RPTN RRAGD RSPH3 RXRA RXRG S100A14 S100A16 S100A8 S100A9 S100B S100G S1PR5 SACK1A SACK1C SACK1G SAR1B SASH1 SAT2 SBDS SBSN SCAMP2 SCARA5 SCEL SCGB2A1 SCIN SCNN1B SCNN1G SCRN2 SCUBE1 SCUBE2 SDCBP2 SEC11C SEC14L2 SEC22C SELENBP1 SELENOK SELENOW SEMA4A SEMA6D SEPTIN10 SEPTIN5 SERHL2 SERP2 SERPINB1 SERPINB3 SERTAD1 SERTAD3 SERTM1 SFN SFRP5 SFTPD SGCG SGK1 SGSM3 SH3BGR SH3BGRL2 SH3GL1 SH3GL2 SH3GLB2 SHBG SHF SI SIDT2 SIGLEC11 SIK1 SIRT2 SIRT4 SLC10A4 SLC10A6 SLC13A2 SLC13A4 SLC15A1 SLC16A6 SLC16A9 SLC17A8 SLC22A17 SLC22A23 SLC22A4 SLC23A1 SLC23A3 SLC24A5 SLC25A20 SLC25A23 SLC25A34 SLC25A4 SLC25A42 SLC26A3 SLC26A7 SLC27A4 SLC27A6 SLC28A1 SLC29A1 SLC2A12 SLC2A2 SLC2A5 SLC30A10 SLC30A4 SLC35F1 SLC35G1 SLC36A1 SLC37A4 SLC39A2 SLC3A1 SLC44A2 SLC46A1 SLC46A2 SLC47A2 SLC48A1 SLC49A3 SLC51A SLC51B SLC52A1 SLC5A1 SLC5A11 SLC5A4 SLC5A5 SLC5A9 SLC60A1 SLC67A1 SLC6A1 SLC6A19 SLC6A4 SLC6A9 SLC7A3 SLC7A8 SLC7A9 SLC9A1 SLC9A4 SLPI SMDT1 SMIM11 SMIM14 SMIM24 SMPD1 SNRPN SNTA1 SNURF SNX21 SNX24 SNX31 SOCS2 SOCS3 SORBS2 SORCS3 SOSTDC1 SOWAHA SOX15 SOX6 SPACA9 SPAG16 SPAG17 SPAG4 SPAG7 SPAG8 SPATA24 SPATA6 SPINK5 SPINK7 SPMIP6 SPRR1A SPRR3 SRSF5 SSBP2 SSR4 SST SSTR1 SSUH2 STIM1 STK32B STUB1 STX12 STX8 SUCLG1 SULT1A1 SULT1A2 SULT1B1 SULT2B1 SURF1 SUSD2 SYNGR1 SYNPO2L SYTL1 TAC3 TAFA4 TAGLN3 TAX1BP3 TBC1D10A TBC1D17 TBX10 TBX6 TCEA3 TCEAL1 TCEAL6 TCP11L2 TDP2 TEF TEN1 TENT5A TENT5B TENT5C TESK2 TFAP2B TFF1 TFF2 TGFBR3 TGM1 TGM3 THSD4 THTPA TIAM1 TICAM1 TINCR TIPARP TKFC TLE5 TM4SF20 TM4SF5 TM6SF2 TM7SF2 TMED6 TMEM100 TMEM108 TMEM116 TMEM120A TMEM134 TMEM150B TMEM154 TMEM219 TMEM220 TMEM236 TMEM25 TMEM253 TMEM254 TMEM256 TMEM266 TMEM35A TMEM37 TMEM38A TMEM40 TMEM54 TMEM59 TMEM74 TMEM79 TMEM82 TMEM8B TMEM92 TMOD2 TMPRSS11D TMPRSS15 TMT1A TNFRSF17 TNFRSF1A TNFSF12 TOB2 TOLLIP TOM1 TOM1L2 TOMM7 TP53AIP1 TP53I3 TP53INP2 TP63 TPCN2 TPD52L1 TPM1 TPRG1 TPRG1L TPSG1 TREH TREX2 TRIM16 TRIM29 TRIM40 TRIM50 TRIOBP TRIP10 TRPV3 TSC22D2 TSC22D3 TSLP TSPAN5 TSPYL2 TST TTC22 TTC36 TTC9 TUBAL3 TUBB2A TUBG2 TUSC1 TXN2 TXNDC5 TXNIP U2AF1L4 UBAP1 UBE2J1 UBE2QL1 UBL3 UBXN6 UCN3 UFSP2 UGT1A1 UGT1A7 UGT2B7 ULK3 UNC45B UNC5D UPK1A UPK3BL1 UQCR10 UQCR11 UQCRQ USE1 USH1G USP2 VAMP2 VAMP8 VCF2 VEGFD VILL VIT VSIG10L VSIG2 VSIG8 VSIR VSTM2A WBP1 WBP2 WDR47 WNK1 WNT5B XDH XKR8 XPNPEP2 YOD1 YPEL5 ZBED2 ZBTB16 ZBTB22 ZBTB7B ZBTB7C ZCWPW2 ZER1 ZFAND2B ZFAND5 ZFP36 ZFYVE21 ZG16 ZNF185 ZNF219 ZNF331 ZNF365 ZNF395 ZNF425 ZNF426 ZNF431 ZNF488 ZNF536 ZNF688 ZNF750 ZNF784 ZSCAN31

Column: 41598_2021_3027_MOESM13_ESM.xlsx-Up_CIN_excl-Supplementary_Table_2_Differentially_expressed_genes_in_STAD_subtypes
Caption: are shown in Fig. 3a and the lists of genes are in Supplementary Table **S2**  Supplementary Table S2
Genes (743): AARS2 ABCC10 ABCF1 ABHD1 ABHD2 ABRACL ACLY ACOXL ACTL10 ACTRT3 ACVR2B ADAM17 ADAM32 ADAMTS19 ADCY1 ADGRA3 ADGRV1 ADRA2C ADRM1 AFP AGAP4 AGAP5 AGMAT AGTRAP AHSG AIFM3 AIRE AKAP9 AKR1C4 AKR1E2 ALG10B ALOX15 ALX1 AMACR AMBP AMDHD1 AMIGO2 AMIGO3 AMMECR1 AMY2B ANKIB1 ANKLE2 ANKRD23 ANKRD34B ANKRD49 ANKZF1 ANO1 AP5Z1 APOA2 APOBEC4 APOH AQP6 ARFGEF2 ARID3A ARMC2 ART5 ARTN ASB4 ASGR1 ASGR2 ASPNAT ASPSCR1 ATAD3C ATP6V1B1 ATP8B3 ATP9A ATXN7L2 AURKC B3GALT6 BAIAP2L1 BCAP31 BEAN1 BEST2 BLOC1S3 BNIP5 BPIFA1 BRD9 BRDT BRICD5 BRSK2 BSN C10orf88 C11orf65 C19orf12 C1QL4 C1orf53 C20orf202 C20orf96 C2orf72 C3orf52 C5orf22 CABLES1 CABP4 CABYR CADPS CALCA CALCR CAMKV CAPN12 CARMIL3 CATSPER1 CATSPER2 CATSPERT CCDC122 CCDC141 CCDC142 CCDC24 CCDC7 CCDC74A CCDC87 CCNL2 CDC20B CDC5L CDH15 CDR2L CEACAM5 CEACAM6 CEL CELSR1 CER1 CERS2 CFAP119 CFAP263 CFAP300 CFAP70 CGB7 CGN CGREF1 CHD1L CHKA CHMP1B CHRNA10 CHRNB1 CLCN2 CLCN7 CLDN19 CLEC18A CLK2 CLPB CNGA4 CNNM1 CNTNAP4 COL11A2 COL2A1 COL9A3 CPLX2 CRIPTO CRIPTO3 CSMD1 CSMD3 CT45A1 CT45A2 CT55 CTAGE6 CTCFL CTSA CTSH CUL7 CUZD1 CYP17A1 CYP24A1 CYP2B6 CYP51A1 DCAF4L2 DCST2 DDIT3 DDR1 DIO1 DISP3 DLL3 DLX2 DMP1 DNM1 DNTTIP1 DPPA3 DRC10 DRD2 DROSHA DUSP15 DYDC2 DZANK1 EDRF1 EFCAB5 EFHC1 EFR3B EIF2AK1 EMG1 ENO3 ENTPD2 EPHA8 EPOR ERICH3 ERMARD ESPNL EYS F11R F2 F7 FADS1 FAM131C FAM133A FAM167A FAM178B FAM241B FAM53A FAM89A FAM9C FBN3 FBXL18 FBXO2 FER1L5 FFAR4 FGB FGF18 FGF23 FGFRL1 FGG FIGNL2 FLAD1 FNBP4 FOXL2 FOXL2NB FOXP4 FRAS1 FREM2 FSD1 FTCD FZD6 GABBR2 GABRA2 GABRA3 GABRB1 GABRR1 GABRR2 GAGE2A GAGE4 GALNS GALNT3 GARIN1A GARIN5A GATAD1 GBA1 GCC2 GCNA GDAP1 GET4 GJB7 GLB1L3 GLDC GLS GNE GNG4 GPAT2 GPC3 GPHRA GPHRB GPR143 GPR150 GPR160 GPRIN1 GRB10 GRID2IP GRINA GRM4 GSC GSDMA GTF2F2 GTF3A GTSF1 GYG2 H1-3 H2AC25 H2BC18 H2BC26 H2BC5 H3C8 H4C14 H4C8 HAL HDGF HEATR4 HHIPL2 HIC2 HLTF HORMAD1 HOXA1 HOXD1 HOXD3 HPCA HPX HS3ST5 HSD17B7 HSD3B2 HSPA1A HSPA6 HUS1 HYOU1 IFT52 IFT88 IGDCC3 IGF2 IGFBPL1 IGSF8 INHA INS-IGF2 INTS4 ISM2 ISX ITIH1 ITIH4 ITIH6 ITPA IYD JRK JUP KATNAL2 KBTBD2 KBTBD6 KCNN1 KCNQ3 KCNT1 KCNV1 KCTD16 KHDC1L KIAA1958 KICS2 KIF12 KIF3B KIN KISS1 KLHL31 KLHL32 KLK14 KRAS KRIT1 KRT40 KRT81 KRTAP3-1 KRTAP5-5 KSR2 L3MBTL1 LANCL2 LDHAL6A LFNG LGALS2 LGSN LHFPL3 LHX4 LMTK2 LPO LRFN1 LRP11 LRP2 LRP5 LRRC37A3 LRRC43 LRRC69 LRRIQ3 LSMEM1 LTO1 LY6G5B LY6G6D MACROD2 MAD1L1 MAEL MAGEA8 MAGEB1 MAGEB2 MAGEC2 MAP10 MAP3K13 MAPK8IP2 MCMDC2 MDC1 MED12L MED20 MEGF11 MEIOC MEN1 METTL13 METTL21A METTL4 MFAP3L MGAT5B MIB1 MICAL2 MIEN1 MKRN3 MLXIPL MOCS3 MORN3 MSANTD2 MSI1 MSTO1 MTERF1 MTMR11 MTRF1 MUC20 MUC5B MYBPH MYBPHL MYCN MYH7B MYLK4 MYO18A MYO18B MYT1 NAA11 NALF2 NAT9 NCOA6 NECTIN2 NEK8 NEU1 NHLRC1 NKAIN2 NKAIN4 NKD1 NKX2-1 NLRP4 NOL4L NONO NOTUM NPB NPFFR1 NPFFR2 NPW NR2E1 NR5A2 NR6A1 NRM NTS NVL NWD2 OBP2B ODAD1 ODC1 OGDHL OLFM4 ONECUT2 OPN3 OPRK1 ORM1 OSBP2 OSGIN2 OTULINL PAGE2 PAGE2B PAGE5 PAH PAN3 PASD1 PCDHA11 PCDHA5 PCDHB3 PCDHB6 PCDHGA10 PCDHGB1 PDE11A PDGFA PEX1 PFDN2 PFDN6 PGAP3 PHACTR3 PHF20L1 PIBF1 PIGM PIGO PIGT PKD1L3 PLA2G2F PLAAT3 PLAG1 PLEKHB1 PLPPR1 PMEL PNKD PNMA3 PNMA5 PNMT POFUT1 POGK POLN POLR3F PON2 POP4 POTEE POU2AF2 POU4F1 PPBP PPM1E PPP1R1C PPP1R35 PRKAA1 PROC PROCA1 PROCR PROSER2 PRPF3 PRR18 PRR27 PRSS50 PSMA7 PSMB3 QPCT QPRT QRICH2 RAB13 RAB22A RAB3B RAD1 RAD9A RAG1 RALGAPB RASL10B RBM19 RBM26 RBM34 RBM39 RBM44 RBM48 RBP4 REM2 RENBP RETREG1 RFX4 RGS7 RHBDD2 RHOXF2B RICTOR RIMS2 RIPPLY3 RNF114 RNF182 RPA4 RPGRIP1 RPL39L RRP15 RSPH10B2 RSPH14 RSPO4 RTL1 RUNDC3A RXYLT1 S100A7A SCARB1 SCML2 SCN2A SCN5A SCRIB SCRT1 SEC61G SEPTIN14 SERPINA10 SERPINA3 SERPINA5 SERPINA6 SERPIND1 SERPINF2 SETDB1 SF3B4 SFR1 SFTPB SH3BP4 SHANK2 SHOC1 SLC13A3 SLC13A5 SLC22A1 SLC25A13 SLC25A14 SLC30A2 SLC30A3 SLC35B2 SLC35D4 SLC38A11 SLC38A12 SLC38A4 SLC39A1 SLC6A3 SLC75A1 SLC9A8 SLCO3A1 SLIT1 SMG5 SMG7 SMTNL2 SMURF1 SNCAIP SNRNP200 SNTB1 SOHLH2 SP9 SPACA4 SPACDR SPATA12 SPATA2 SPATA25 SPCS2 SPDYA SPEF1 SPEF2 SPIN3 SPNS1 SPRTN SPSB2 SPTBN5 SQLE SRM SRSF6 SS18L1 SSC4D SSX2 ST18 STARD3 STAU1 STK35 STMN3 STX1A STX3 SUCO SVOPL SYCP2 SYNE4 SYT12 SYT14 SYT3 SYT7 TAF6 TAF7L TARS1 TAS2R14 TBC1D3B TBC1D3C TBC1D3G TBC1D3H TBC1D4 TBCE TBX19 TCHH TCP11 TDRD1 TDRD12 TDRD9 TDRKH TEPSIN TET3 TEX11 TG THPO TIGD3 TM9SF4 TMEM138 TMEM169 TMEM176A TMEM176B TMEM213 TNKS TNNI1 TNRC18 TOX3 TPR TRIM67 TSGA10 TTLL10 TTLL13 TTN TTPA TTYH1 TUBA3C TUBB1 TUBG1 TUBGCP3 TUG1 TULP4 TYW1B TYW2 TYW5 UBAP2L UBR5 UGT2B4 UNC13D UPB1 URI1 USH2A USP49 UTP23 VCX VCX3B VEPH1 VGF VPS50 VTN VWCE VWDE WASHC5 WDR46 WDR5B WDR88 WEE2 XAGE1B XAGE2 XKR7 YWHAB ZBTB10 ZBTB8B ZDHHC11 ZFP41 ZFP42 ZFP57 ZFP64 ZIC1 ZIC4 ZKSCAN1 ZMYM2 ZMYND10 ZNF117 ZNF257 ZNF280B ZNF3 ZNF318 ZNF322 ZNF334 ZNF419 ZNF480 ZNF492 ZNF514 ZNF530 ZNF541 ZNF550 ZNF560 ZNF623 ZNF669 ZNF7 ZNF703 ZNF707 ZNF713 ZNF772 ZNF774 ZNF813 ZNF883 ZNF98

Column: 41598_2021_3027_MOESM13_ESM.xlsx-Up_EBV_excl-Supplementary_Table_2_Differentially_expressed_genes_in_STAD_subtypes
Caption: are shown in Fig. 3a and the lists of genes are in Supplementary Table **S2**  Supplementary Table S2
Genes (392): AASDHPPT ABCA12 ABI3 ACER3 ACOT7 ACP5 ACTMAP ADD3 ADORA3 AIF1 AK8 ALDH16A1 ALOXE3 AOAH AP1S1 APOBEC3D APOBEC3G APOL3 AQR ARHGAP19 ARHGEF3 ATF5 ATP13A2 B4GALT6 BAX BCAT2 BCL2L11 BRCC3 BTN2A2 BTN3A3 C17orf75 C19orf38 C1GALT1C1 C1QA C1QB C1QC C6orf141 CA13 CAAP1 CABIN1 CACHD1 CADPS2 CALHM6 CASP4 CCAR2 CCDC134 CCDC28B CCL5 CD101 CD2 CD226 CD244 CD300A CD38 CD3G CD40 CD6 CD74 CD8A CD8B CD96 CDAN1 CDC27 CDK5 CEP128 CEP57L1 CIMAP1B CLIP2 CNN2 CNOT9 CNPY2 COLGALT2 COTL1 CSF1 CSTF2 CTNNB1 CX3CL1 CXCR3 CXCR6 CYSLTR2 DAG1 DAZAP1 DBH DCAF16 DCAF7 DCPH1 DDB2 DDX20 DHX36 DHX58 DKK4 DMXL2 DNASE2 DOCK7 DOHH DUS3L DUSP16 DUT EGR2 EIF3M EIF4A1 ELAVL1 ELK1 EP400 ERCC2 ETV6 FAF2 FAM110A FAM234B FBL FBXL19 FBXW10 FCRL6 FHDC1 FIGN FLRT3 FPGS FTL FUS FUT8 GANAB GIMAP2 GLYATL2 GMIP GNPDA1 GPR107 GPR171 GPR82 GPRC5B GRAP2 GRWD1 GTF3C4 GZMA H1-4 H1-5 H2AC11 H2AC16 H3C2 HABP2 HAT1 HCFC1 HCK HDAC8 HEATR3 HEXA HIP1R HLA-A HLA-DMA HLA-DMB HLA-DPA1 HLA-DPB1 HLA-DQA1 HLA-DQB1 HLA-DRA HLA-DRB1 HMGN2 HMGXB4 HNRNPA1 HNRNPD HNRNPM HOGA1 HPS4 ICOS IFNAR2 IFNE IGF2R IKBKE IL12RB1 IL12RB2 IL18R1 IL18RAP IL2RB IL2RG IRF3 ITGAE ITGAL ITGB3BP JAG1 JAKMIP1 KDM2B KHDRBS1 KHSRP KIAA1217 KIF27 KITLG KLHL8 KLRK1 KPNB1 KPTN KYNU LAG3 LAS1L LCA5L LCK LGMN LINS1 LPAR2 LRIG3 LSM12 M6PR MAGEF1 MAGOH MAN1A1 MAP2K6 MAP3K1 MAZ MBTPS2 MINPP1 MITD1 MIX23 MNDA MOV10 MPHOSPH6 MRPS23 MS4A4A MSANTD3 NAA16 NAALADL2 NACC1 NAP1L1 NCOA3 NEK4 NKG7 NLRP11 NRGN NUDT21 NUDT4 NUP93 OARD1 OGFR ORMDL3 PANX1 PATZ1 PCNX3 PCSK6 PDCD5 PDF PGBD2 PHTF2 PIEZO1 PIGL PIK3R3 PLA2G2A PLAAT4 PLCG1 PLD3 PLD6 PML PMS2 POGLUT3 POLH POM121 POM121C POMP POT1 POU2F3 PPP1R9B PPP4R2 PPT1 PRF1 PRKCQ PRMT1 PRPF19 PRPS2 PRSS53 PSMC4 PSPC1 PTAFR PTPN22 QTRT1 RAB29 RAB43 RABL2B RAI1 RANBP6 RAP2C RAPH1 RBM12 RBM14 RBM15 REC8 RFX5 RFX7 RGS18 RGS19 RHBDD3 RHNO1 RPA3 RPH3A RPS19 SAMD1 SAMD10 SAMHD1 SARS2 SART3 SCLT1 SENP1 SENP2 SENP5 SEPHS2 SFMBT2 SIGLEC1 SIGLEC12 SIGLEC8 SIPA1L3 SIRPG SKA2 SLA2 SLC24A1 SLC25A30 SLC38A9 SLC5A2 SLC71A2 SLC9A7 SLF2 SLX4 SLX9 SMARCD1 SMG1 SMURF2 SNRNP70 SNRPA SOCS1 SOX13 SPATS2 SPINT2 SPN SRC SRSF2 SSBP1 STT3A STX6 SUGP2 SYNE2 TAF15 TAF1B TARP TARS2 TBC1D12 TBC1D16 TBC1D7 TBK1 TBX21 TBXAS1 TCF20 TENT4A TGM2 THEMIS TLCD3A TLNRD1 TM7SF3 TMEM106A TMEM41A TMEM60 TMPPE TNFRSF1B TNFRSF4 TNFSF14 TOP3A TOR3A TRAK1 TRIM22 TRIM37 TSEN15 TUBGCP4 UBASH3A UBE2D1 UBE2Z UBN2 UCP2 UNC5CL USP13 VEZT VPS13C WASHC4 WDCP WIPF2 WRAP53 XCR1 XXYLT1 ZAP70 ZBTB39 ZKSCAN2 ZNF184 ZNF223 ZNF225 ZNF260 ZNF286A ZNF45 ZNF490 ZNF497 ZNF74
